Paper: PMC3240977
Gene lists read by software from the paper's tables and supplementary files (Rummagene). Names were converted to human gene symbols, whatever the organism studied; row order is not kept.

Column: srep00161.pdf-0-Table_1_Mutations_identified_in_IPMN_by_whole-exome_sequencing; srep00161.nxml--Gene
Caption: PTPRM, PRPF8, RNASE3, SPHKAP, MLXIPL, VPS13C, PRCC, GNAS, KRAS, RBM10, RNF43, DOCK2, and CENPF (**Table 1**)  Mutations identified in IPMN by whole-exome sequencingKCNF1DYNC1H1PGCPSTAB1PTPRMPRPF8RNASE3SPHKAPMLXIPLVPS13CPRCCGNASKRASRBM10RNF43DOCK2CENPF
Genes (17): CENPF, CPQ, DOCK2, DYNC1H1, GNAS, KCNF1, KRAS, MLXIPL, PRCC, PRPF8, PTPRM, RBM10, RNASE3, RNF43, SPHKAP, STAB1, VPS13C
